Gene lists read by software from the paper's tables and supplementary files (Rummagene). Names were converted to human gene symbols, whatever the organism studied; row order is not kept.

Genes (7): BAG6, C6orf47, CLIC1, GPANK1, MSH5, PRB3, WHR1
Column: ijerph-17-08746.nxml--Community
Caption: As shown in **Table 8**  Community Structure Analysis ResultsG1G2G3G4G5G6G7G8G9G10G11

Paper: PMC7728078
